Paper: PMC11575621
Source: Rummagene, which extracts columns of genes from supplementary tables. Genes are given as human symbols even where the study used another organism, and not in the table's order.

Column: NA-006-D4NA00660G.nxml--Target
Genes (10): ABCB10, BCL2, CCNE2, E2F1, EGFR, ERBB2, HMGB3, IGF1R, STAT3, UCP2
